Paper: PMC11336098 (part 2 of 7)
Gene lists read by software from the paper's tables and supplementary files (Rummagene). Names were converted to human gene symbols, whatever the organism studied; row order is not kept.

Column: 41598_2024_70235_MOESM1_ESM.pdf-154-PFAS
Genes (25): PCTP, PGAP3, PGS1, PHB1, PHC1, PHF12, PHF23, PIGL, PIGS, PIRT, PITPNA, PLAGL1, PLCD3, PLD2, PLEKHH3, PLEKHM1, PLS3, PLXDC1, PMP22, PNMT, PNPO, POLR2A, PPP1R3B, PPP1R3E, RNASEL

Column: 41598_2024_70235_MOESM1_ESM.pdf-155-PROCA1
Genes (23): PRPF8, PRPSAP2, PRR11, PSMD11, PTGES3L, PYCR1, PYCR2, PYROXD2, QRICH2, RAB34, RAB5C, RABEP1, RAC3, RAD51D, RAD9B, RAI1, RAMP2, RANGRF, RARA, RASD1, RDM1, RECQL5, TAF15

Column: 41598_2024_70235_MOESM1_ESM.pdf-156-RETR3
Genes (25): ELAC2, MRPL10, MRPL27, MRPL38, MRPL45, RAB11FIP4, RFFL, RFNG, RGS9, RHBDD3, RHBDF2, RHBDL3, RHOT1, RILP, RNASEK, RND2, RNF167, RNF213, RNF43, RNFT1, RPAIN, RPL19, RPL23A, RPL27, SCPEP1

Column: 41598_2024_70235_MOESM1_ESM.pdf-157-RAP1GAP2
Genes (30): MRPS23, MRPS7, P3H4, RPH3AL, RPS6, RPTOR, RRS1, RSAD1, RSKR, RUNDC1, SAP30BP, SARM1, SAT2, SCO1, SCRN2, SDF2, SEC14L1, SENP3, SEPTIN4, SEPTIN9, SEZ6, SFMBT2, SGSH, SLC13A2, SLC25A35, SLC26A11, SLC38A10, SLC47A1, SLC47A2, SLC5A10

Column: 41598_2024_70235_MOESM1_ESM.pdf-158-SGSM2
Genes (29): SGSM2, SHISA6, SHMT1, SHPK, SIRT7, SKAP1, SLC16A3, SLC16A5, SLC43A2, SLC47A2, SLC5A10, SLFN13, SLFN14, SLFN5, SMARCD2, SMARCE1, SMCR8, SMG8, SMIM5, SMYD4, SNX11, SOCS3, SOCS7, SOX15, SP2, SP6, SPAG5, SPAG7, ST6GALNAC2

Column: 41598_2024_70235_MOESM1_ESM.pdf-159-SPECC1
Genes (26): SCARF1, SGSH, SPECC1, SPEM3, SPHK1, SPNS2, SPOP, SRCIN1, SRP68, SRR, SRSF1, SRSF2, SSH2, ST6GALNAC3, STAC2, STAT3, STAT5A, STAT5B, STRADA, STX8, SUMO2, SUPT20H, SUPT4H1, SUPT6H, SUZ12, SYNRG

Column: 41598_2024_70235_MOESM1_ESM.pdf-160-T4S5
Genes (27): ALYREF, GTF3C1, MAPT, SLC38A12, TACO1, TADA2A, TANC2, TAOK1, TBC1D16, TBCD, TBX2, TBX21, TEKT1, TEPSIN, TEX14, TEX2, THAP4, THRA, TIMM22, TIMP2, TLCD1, TLK2, TMEM101, TTN, TUBB, TUBD1, VMA12

Column: 41598_2024_70235_MOESM1_ESM.pdf-161-TOM1L2
Genes (22): TMC6, TMC8, TMEM107, TMEM11, TMEM220, TMEM88, TMEM98, TMUB2, TNFRSF13B, TNFSF12, TNK1, TNRC6C, TOB1, TOM1L1, TOM1L2, TOP2A, TOP3A, TP53, TP53I13, TRAF4, TRAPPC1, TRIM16

Column: 41598_2024_70235_MOESM1_ESM.pdf-162-TRIM65
Genes (26): ATP6V0A1, TRIM65, TRPV1, TRPV2, TSEN54, TSR1, TTC19, TTLL6, TTYH2, TVP23B, TXNDC17, UBB, UBE2G1, UBE2O, UBE2Z, UBTF, ULK2, UNC45B, UNK, USH1G, USP43, UTP18, UTP6, UTS2R, VEZF1, VMP1

Column: 41598_2024_70235_MOESM1_ESM.pdf-163-VPS25
Genes (28): VPS53, WDR45B, WDR81, WFIKKN2, WIPI1, WNK4, WRAP53, WSCD1, XAF1, XYLT2, YWHAE, ZACN, ZBTB4, ZC3HAV1, ZFP3, ZMYND15, ZNF135, ZNF18, ZNF207, ZNF286A, ZNF287, ZNF594, ZNF624, ZNF652, ZNF750, ZNHIT3, ZSWIM7, ZZEF1

Column: 41598_2024_70235_MOESM1_ESM.pdf-164-ZZEF1
Genes (35): A2M, AAAS, ABCC9, ABCD2, ACADL, ACRBP, ACVR1B, ADA2, ADCY6, AEBP2, AMHR2, AMIGO2, AMN1, ANKRD52, ANO6, APOLD1, ARHGEF25, ARID2, ASB8, ATF1, ATF7, ATF7IP, ATG101, ATN1, ATP23, AVIL, AZIN1, B4GALNT1, B4GALNT3, BAZ2A, BCAT1, BCL2L14, BHLHE41, BICD1, TMBIM6

Column: 41598_2024_70235_MOESM1_ESM.pdf-165-BID
Genes (30): BCDIN3D, BIN2, BLOC1S1, BMAL2, BORCS5, C1RL, C1S, C2CD5, C3AR1, CACNB3, CALCOCO1, CAND1, CAPRIN2, CBX5, CCDC77, CCDC91, CCND2, CCNT1, CD163L1, CD63, CD9, CDCA3, CDK16, CDK2, CDK4, CDKN1B, CECR2, CELA1, CHD4, HDHD5

Column: 41598_2024_70235_MOESM1_ESM.pdf-166-CHD4
Genes (27): CLEC2D, CLEC4D, CLSTN3, CNOT2, CNPY2, CNTN1, COL2A1, COPS7A, COPZ1, COQ10A, COX6B1, CPSF6, CS, CSAD, CSRNP2, CTDSP2, DAZAP2, DCP1B, DCTN2, DDIT3, DDX11, DDX23, DDX47, DENND5B, FERRY3, LLPH, NCAPD2

Column: 41598_2024_70235_MOESM1_ESM.pdf-167-DDN
Genes (30): CRACR2A, DENND5B, DERA, DHH, DIP2B, DNAI7, DNAJC14, DNM1L, DRC2, DUSP16, DYRK2, DYRK4, EEF1AKMT3, EMP1, ENDOU, ENO2, ERBB3, ERGIC2, ERP27, ESPL1, ESYT1, ETFBKMT, ETNK1, ETV6, FAM234B, FGD4, FGF23, FMNL3, TAFA2, TSFM

Column: 41598_2024_70235_MOESM1_ESM.pdf-168-FOXJ2
Genes (29): ARHGDIB, EIF4B, FBXL14, FOXM1, FRS2, FUT1, GALNT6, GDF11, GLI1, GLS2, GNS, GPD1, GPR162, GPR19, GPR84, GRIP1, GUCY2C, H2AJ, H4C1, HEBP1, HELB, HMGA2, HNRNPA1, HOXC6, HOXC9, IGFBP6, SHMT2, SLC2A3, TAMALIN

Column: 41598_2024_70235_MOESM1_ESM.pdf-169-IKZF4
Genes (33): IL17A, IL22, IL23A, ING4, INHBE, INS, INTS13, IPO8, IRAG2, IRAK3, IRAK4, ITFG2, ITGA5, ITGB7, ITPR2, KANSL2, KCNA5, KCNH3, KCNIP4, KDM5A, KICS2, KLRB1, KMT2D, KRT18, KRT79, KRTAP17-1, LAG3, LARP4, LDHB, LEMD3, LETMD1, LIMA1, TMBIM4

Column: 41598_2024_70235_MOESM1_ESM.pdf-170-LIPB1
Genes (28): ATF7IP, HSPA9, LEMD3, LMBR1L, LMO3, LPAR5, LRP1, LRP6, LRRC10, LRRK2, LRTM2, MAGOHB, MANSC1, MANSC4, MAP3K7CL, MARCHF9, MBD6, MCRS1, MDM2, MED21, MICAL3, MIP, MMP19, MON2, OLR1, SAXO6, TMT1A, TMT1B

Column: 41598_2024_70235_MOESM1_ESM.pdf-171-M6PR
Genes (20): ART4, EMG1, GRIN2B, MRPL51, MRPS35, MSRB3, MUC19, MYL6, MYL6B, MYO1A, NAB2, NABP2, NACA, NCAPD2, NCKAP1L, NCKAP5L, NECAP1, NELL2, NEMP1, NOP2

Column: 41598_2024_70235_MOESM1_ESM.pdf-173-OR8S1
Genes (26): ADIPOR2, ANKRD33, OR8S1, OS9, P3H3, PAN2, PARP11, PCBP2, PDE1C, PDE3A, PEX26, PEX5, PFDN5, PFKFB2, PHC1, PIK3C2G, PKHD1L1, PKP2, PLCZ1, PLPPR4, PMEL, PPFIBP1, PPIA, PPM1H, PPP1R1A, PPP4C

Column: 41598_2024_70235_MOESM1_ESM.pdf-174-PRRC2C
Genes (29): PDZRN4, PRICKLE1, PRIM1, PRR13, PRR4, PTHLH, PTPRB, PTPRO, PTPRR, PUS7L, PYM1, PYROXD1, RAB5B, RABL2A, RACGAP1, RAD52, RAP1B, RARG, RASSF3, RASSF8, RBM12, RBMS2, RDH16, RDH5, RERG, RESF1, RHEB, RHNO1, RIMKLB

Column: 41598_2024_70235_MOESM1_ESM.pdf-175-RIMKLB
Genes (31): MRPL51, MRPS35, RAPGEF3, RNF41, RPAP3, RPL21, RPS26, SARNP, SCNN1A, SENP1, SLC38A1, SLC38A2, SLC39A5, SMAGP, SMARCC2, SMARCD1, SMCO3, SMIM10L1, SOX5, SPATS2, SPRY3, SPRY4, SPRYD3, SPSB2, SRGAP1, SSPN, STAT2, STAT6, STK38L, STYK1, SUOX

Column: 41598_2024_70235_MOESM1_ESM.pdf-176-MARS1
Genes (28): CCT2, FAABTP, PTGES3, SPAG1, SYT10, TAFA2, TAPBPL, TARBP2, TBC1D30, TBK1, TEAD4, TESPA1, TEX52, TFCP2, TIGAR, TMEM198, TMPRSS2, TMTC1, TNFRSF1A, TNS2, TROAP, TSPAN31, TSPAN9, TUBA1A, TUBA1C, TUBA8, TULP3, TWF1

Column: 41598_2024_70235_MOESM1_ESM.pdf-177-UBP15
Genes (32): ABCA13, ABHD8, ADCY2, AKAP8, AKAP8L, AKIP1, ATP6V1E1, ATPSCKMT, PGLS, PRKAA1, ULK1, UNK, USP18, USP5, VDR, VPS54, WASHC1, WBP11, WIF1, WNK1, WNT1, WNT10B, XPOT, YAF2, ZBTB39, ZC3H10, ZCRB1, ZEB2, ZNF384, ZNF385A, ZNF641, ZNF740

Column: 41598_2024_70235_MOESM1_ESM.pdf-178-AMACR
Genes (34): ADAMTS16, ADAMTS6, AMACR, ANKH, ANKRD55, ANO8, ANXA2R, AP1M1, ARL15, ARMC6, ARRDC2, ASZ1, ATP13A1, BABAM1, BASP1, BORCS8, BRD4, BRD9, BRIX1, BST2, C1QTNF3, CALR3, CARD6, CCDC124, CCDC125, CDH10, CDH12, CDH6, CPLANE1, NPR3, REX1BD, RIMOC1, TEKTL1, TMEM267

Column: 41598_2024_70235_MOESM1_ESM.pdf-179-CCDC125
Genes (31): C6, CCDC125, CCDC127, CCDC152, CCDC194, CD180, CDH18, CDK7, CENPH, CENPK, CEP72, CERS1, CHTF18, CLPTM1L, CMBL, CNIH4, COPE, CPLANE1, CPLX2, CPNE3, CRTC1, CSPG4, CWC27, CYP4F3, DAB2, DAP, DDA1, DDX4, DDX49, DEPDC1B, DHX29

Column: 41598_2024_70235_MOESM1_ESM.pdf-180-DIMT1
Genes (34): COLGALT1, DNAH5, DNAJC21, EGFLAM, ELL, ELOVL7, EMB, EPHX3, EPS15L1, ERBIN, ERCC8, EXOC3, FASTKD3, FBXL7, FCHO1, FKBP8, FST, FYB1, GATAD2A, GDF1, GDF15, GEN1, GHR, GMIP, GOLPH3, GPBP1, GPX8, GTPBP2, GTPBP3, HACL2, HAUS8, HCN1, IFI30, SLC1A6

Column: 41598_2024_70235_MOESM1_ESM.pdf-181-HCN1
Genes (31): ICE1, IFI30, IL6ST, INSL3, IPO11, IQCN, ISYNA1, ITGA1, JAK3, JUND, KCNN1, KGD4, KIF2A, KLF2, KLHL26, KXD1, LAMA1, LMBRD2, LRRC70, LSM4, LYPLA1, MAL2, MAP1S, MAP3K1, MAST3, MAST4, MED10, MED26, MEF2B, MPV17L2, PPFIA2

Column: 41598_2024_70235_MOESM1_ESM.pdf-184-GATAD2A
Genes (25): F2RL3, PAIP1, PAIP2B, PARP8, PDCD6, PDE4C, PDE4D, PDZD2, PELO, PGBD2, PGPEP1, PIK3R1, PIK3R2, PLEKHG4B, PLK2, PPWD1, PRLR, PTCRA, PTGER4, RAB8A, RAD1, RAI14, TENT4A, TRIP13, UPF1

Column: 41598_2024_70235_MOESM1_ESM.pdf-185-RFXK
Genes (25): DROSHA, MAU2, MRPL34, MRPS30, PDCD11, RNF180, ROPN1L, RPL18A, RPL37, RXFP3, SDHA, SELENOP, SEMA5A, SETD9, SGTB, SIN3B, SKP2, SLC12A7, SLC27A1, SMIM7, SNX18, SPEF2, SRD5A1, SREK1, SSBP4

Column: 41598_2024_70235_MOESM1_ESM.pdf-186-SUB1
Genes (30): ACER2, ACO1, SLC30A5, SUB1, SUGP1, SUGP2, SYDE1, TARS1, TIAL1, TM6SF2, TMEM161A, TMEM221, TMEM267, TMEM38A, TPM4, TRIO, TSSK6, TTC33, USE1, USHBP1, WDR70, WIZ, ZBTB35, ZDHHC11, ZFR, ZNF555, ZNF622, ZNF672, ZNF692, ZSWIM6

Column: 41598_2024_70235_MOESM1_ESM.pdf-187-ACO1
Genes (34): ALDH1A1, ALDH1L2, ANXA1, APTX, ASPH, ASPN, ATL1, AUH, B4GALT1, BAG1, BICD2, BNC2, CAAP1, CARD19, CARNMT1, CCDC171, CCL27, CDC14B, CDC37L1, CDK20, CDKN2B, CENPP, CEP78, CFAP95, CHAF1A, CHMP5, CLCN7, CNTLN, CPT1C, CTSL, DAPK1, MLLT3, NUDT2, ZNG1B

Column: 41598_2024_70235_MOESM1_ESM.pdf-188-DCAF12
Genes (30): DCTN3, DENND4C, DMRTA1, DNAI1, DNAJA1, DOCK8, ECM2, ELAVL2, ENHO, ERCC6L2, ERMP1, FAM219A, FBXW12, FGD3, FOCAD, FRMD3, GADD45G, GALT, GARIN5B, GAS1, GCNT1, GDF10, GKAP1, GLDC, GLIS3, GNAQ, GOLM1, HSD17B3, RIGI, SLC1A1

Column: 41598_2024_70235_MOESM1_ESM.pdf-189-GPR156
Genes (29): AK3, BRD10, EIF5, GDA, HABP4, HACD4, HAUS6, HNRNPK, IFNA2, IFNB1, IFNW1, IL36G, INSL6, ISCA1, JAK2, KDM4C, KLF9, KLHL9, KRT83, LOXL4, MACF1, MFSD1, MLLT3, MOB3B, MPDZ, MYORG, RTL1, SLC71A2, SYK

Column: 41598_2024_70235_MOESM1_ESM.pdf-191-MSTRG_6246_1_1
Genes (30): CD274, NPAP1, NXNL2, OMD, OSMR, OSTF1, PABIR1, PCSK5, PHF2, PIP5K1B, PKDREJ, PLAA, PLGRKT, PLIN2, PLPP6, PRP4K, PSAT1, PSIP1, PTAR1, PTCH2, PTPRD, RASEF, RBAK, RCL1, REXO1, RFK, RFX3, RIC1, RMI1, RPL36A

Column: 41598_2024_70235_MOESM1_ESM.pdf-192-RMI1
Genes (25): CEMIP2, IARS1, RANBP6, ROR2, RPS6, RRAGA, S1PR3, SECISBP2, SGK1, SH3GL2, SIGMAR1, SLC28A3, SLC35D2, SMC5, SMU1, SNAPC3, SPATA31D1, SPIN1, STRADB, SUCLA2, SUSD3, TEK, TLE1, TLE4, TMEM217

Column: 41598_2024_70235_MOESM1_ESM.pdf-193-TOM7
Genes (35): ABCA4, ABCD3, ABL2, ACADM, ACBD6, ACP6, ADAM15, ADAM30, ADAMTSL4, ADAR, ADGRL2, AK4, PPP2R5A, TJP2, TRANK1, TRPM3, TTC39B, TUSC1, TUT7, UBAP2, UBE2R2, UBQLN1, UHRF2, VLDLR, WNK2, ZDHHC17, ZDHHC21, ZFAND5, ZNF169, ZNF367, ZNF484, ZNF510, ZNF658, ZNF782, ZNF81

Column: 41598_2024_70235_MOESM1_ESM.pdf-194-ALDH9A1
Genes (34): ADAMTS4, ADAMTSL4, ALDH9A1, ALG14, ALG6, ALX3, AMIGO1, AMPD2, AMY2A, AMY2B, ANGEL2, ANGPTL1, ANGPTL3, ANKRD13C, ANKRD34A, ANKRD35, ANKRD45, ANP32E, ANXA9, AP4B1, ARHGEF2, ASH1L, ATF3, ATF6, ATG4C, ATP1A1, ATP1A4, ATP1B1, ATP2B4, ATP5PB, ATP8B2, DNAJC6, NPR1, PRMT6

Column: 41598_2024_70235_MOESM1_ESM.pdf-195-AXDND1
Genes (32): BCAS2, BCL10, BCL11B, BCL2L15, BCL9, BOLA1, BRDT, CA14, CACHD1, CACNA1E, CAPZA1, CASQ1, CASQ2, CCDC18, CCDC181, CCDC190, CCN1, CCNA2, CD1A, CD1B, CD1D, CD48, CD55, CDC14A, CDC7, CDH3, CTSE, CTSK, FIRRM, NOS1AP, SDHC, ZBTB32

Column: 41598_2024_70235_MOESM1_ESM.pdf-196-CDK18
Genes (37): CACYBP, CD55, CDK18, CELSR2, CENPF, CEP350, CEPT1, CERS2, CFAP45, CGN, CHTOP, CIART, CKS1B, CLCA2, CLHC1, CLK2, CNN3, CNTN3, COL24A1, COP1, COPA, CR1, CR2, CRCT1, CREG1, CSDE1, CSF1, CTH, CTSS, CTTNBP2NL, DCAF6, DCAF8, DCST1, GJA5, GJA8, SLC44A3, SLC44A5

Column: 41598_2024_70235_MOESM1_ESM.pdf-197-DDX20
Genes (33): CTBS, DEDD, DENND2C, DENND2D, DENND4B, DEPDC1, DHX9, DIPK1A, DIRAS3, DNAI4, DNAJB4, DNM2, DNM3, DPH5, DPYD, DSTYK, DTL, DUSP12, DUSP23, DYRK3, ECM1, EDEM3, EFCAB7, EFNA1, EFNA3, EIF2D, ENSA, EPS8L3, ETNK2, ETV3, EVI5, HSD11B1, HSD17B7

Column: 41598_2024_70235_MOESM1_ESM.pdf-198-EVI5L
Genes (25): AGL, EEIG2, F5, FAT1, FDPS, FLG, FMO4, FMO5, FMOD, FRRS1, FTL, FUBP1, G0S2, GBGT1, GBP1, GBP5, GBP6, GDAP2, GGT7, GLMN, GLMP, GLUL, MINDY1, PFKFB2, PTGFRN

Column: 41598_2024_70235_MOESM1_ESM.pdf-199-GLP3L
Genes (26): BLZF1, GCLM, GNAT2, GOLPH3L, GON4L, GORAB, GPA33, GPATCH4, GPHRA, GPR161, GPR26, GPR52, GPR61, GPR88, GPSM2, GSTM1, GSTM2, GSTM3, GSTM4, GSTM5, H2BC18, H2BC21, H4C1, HAX1, HCN3, HDGF

Column: 41598_2024_70235_MOESM1_ESM.pdf-200-HFM1
Genes (34): CD101, F11R, HFM1, HIP1, HIPK1, HMCN1, HSD3B2, IBTK, IER5, IFI16, IFI44, IFI44L, IFT46, IGSF3, IGSF8, IKBKE, IL10, IL12RB2, IL6R, ILDR2, ILF2, INSL5, INSRR, INTS3, INTS7, IQGAP3, IRF6, ISG20L2, ITGAX, ITGB3BP, IVNS1ABP, JAK1, JCHAIN, PATJ

Column: 41598_2024_70235_MOESM1_ESM.pdf-201-F11R
Genes (29): AK4, BLTP1, CAMK1G, CD58, JTB, KCNA2, KCNC4, KCNK2, KCNN3, KHDC4, KIAA1614, LACC1, LAMC1, LAMC2, LEMD1, LEPR, LIX1L, LMNA, LMO4, LPCAT2, LRIF1, LRIG2, LRRC7, LRRC8D, LRRN2, LY9, RPS6KC1, SELP, TMEM167B

Column: 41598_2024_70235_MOESM1_ESM.pdf-202-LYSMD1
Genes (27): DR1, MAEL, MAGI3, MAN1A2, MAPKAPK2, MCL1, MDM4, MEF2D, MEX3A, MIER1, MIGA1, MINDY1, MMS19, MNDA, MOV10, MSH4, MSTO1, MTF2, MTX1, MYOC, NBPF4, NCF2, NDUFS2, NEGR1, NLRP7, SLC60A1, WDR77

Column: 41598_2024_70235_MOESM1_ESM.pdf-205-MSTRG_7244_1_1
Genes (22): IVNS1ABP, LEPROT, NPL, NR1H4, NR1I3, NSL1, NTMT2, NTNG1, NUAK2, NUCKS1, NUDT17, NUF2, OBSCN, ODF2L, ODR4, OLFML2B, OR10R2, ORAI2, OTUD7B, OVGP1, PACC1, PIK3C2B

Column: 41598_2024_70235_MOESM1_ESM.pdf-206-PACE1
Genes (32): ACP6, CENPU, PALMD, PAPPA2, PAQR6, PBX1, PCLO, PCSK9, PEAR1, PEX1, PEX19, PFDN2, PGM1, PHF12, PHTF1, PI4KB, PIAS3, PIGC, PIGR, PIGW, PKN2, PLCZ1, PLEKHA6, PLOD3, PM20D1, PMVK, POGK, POGZ, POLR3GL, POU2F1, PPM1J, PTGS2

Column: 41598_2024_70235_MOESM1_ESM.pdf-207-PPOX
Genes (28): PEX11B, PPP2R5A, PRCC, PRELP, PRG4, PROC, PROX1, PRPF3, PRPF38B, PRRC2C, PRUNE1, PRX, PSMD4, PSRC1, PTBP2, PTGFR, PYGO2, QSOX1, RAB13, RAB29, RABGAP1L, RABGGTB, RAP1A, RAVER2, RBBP5, RBM15, RBM8A, RC3H1

Column: 41598_2024_70235_MOESM1_ESM.pdf-208-RC3H1
Genes (30): ARHGAP29, ARHGAP30, BLOC1S1, METTL25B, MRPL24, POLR3C, RCOR3, RFX5, RGL1, RGS16, RGS4, RGS5, RIIAD1, RIT1, RNASEL, RNF115, RNPC3, ROR1, RPE65, RPF1, RPL5, RPLP1, RPRD2, RPS27, RSBN1, RTCA, RUSC1, RWDD3, SGPL1, SNRPE

Column: 41598_2024_70235_MOESM1_ESM.pdf-209-S100A10
Genes (30): AHCYL1, C1orf116, PHGDH, S100A10, S100A11, S100A12, S100A13, S100A16, S100A6, S1PR1, SASS6, SC5D, SCAMP3, SCNM1, SCYL3, SEC16B, SEC22B, SECTM1, SELENBP1, SELP, SEMA6C, SETD6, SETDB1, SF3B4, SH3GLB1, SHC1, SHCBP1L, SLC22A15, SLC27A3, SLC41A1

Column: 41598_2024_70235_MOESM1_ESM.pdf-210-SIA7C
Genes (28): BCAS2, BSCL2, SCART1, SLC16A1, SLC35D1, SLC39A1, SLC41A1, SLC9C2, SMARCC2, SMG5, SMG7, SMYD2, SNAPC4, SNX27, SNX7, SORT1, SPTLC2, SRGAP2, SRSF11, SSR2, SSX2IP, ST7L, STAT1, STRIP1, STX6, SUCO, SV2A, TTC21B

Column: 41598_2024_70235_MOESM1_ESM.pdf-211-SWT1
Genes (35): CCT3, DARS2, DNTTIP2, GTF2B, SARS1, SYCP1, SYDE2, SYPL2, TADA1, TAFA3, TARS2, TATDN3, TDRD10, TDRD5, TF, THBS3, TLCD4, TM2D1, TMCC2, TMCO1, TMED5, TMEM81, TMOD4, TMUB2, TOR1AIP2, TOR3A, TPM3, TPR, TRAF3IP3, TRIM33, TRMT13, TRMT1L, TSEN15, TSPAN2, WARS2

Column: 41598_2024_70235_MOESM1_ESM.pdf-212-TSTD1
Genes (29): AVPR1B, TUFT1, TXNIP, TYW3, UAP1, UBAP2L, UBQLN4, UCK2, UHMK1, USF1, USP1, USP21, USP25, UTP25, VAMP4, VASH2, VAV3, VCAM1, VPS45, VPS72, WDR3, WDR47, WLS, WNT2B, XPR1, ZAN, ZBED6, ZNF326, ZNF687

Column: 41598_2024_70235_MOESM1_ESM.pdf-213-ZNF697
Genes (39): AFG1L, AHI1, AKAP7, AKIRIN2, ALDH8A1, ANKRD6, ARFGEF3, ARG1, ARMC2, ASF1A, ATG5, ATP5MG, BACH2, BCLAF1, BEND3, CALHM5, CALHM6, CCDC28A, CCN2, CCNC, CD109, CDC50A, CDK19, CEP162, CEP57L1, CEP85L, NT5E, PGM3, POPDC1, SLC30A7, SMPDL3A, SNAP91, ZNF326, ZNF383, ZNF644, ZNHIT6, ZRANB2, ZXDC, ZZZ3

Column: 41598_2024_70235_MOESM1_ESM.pdf-214-CENPW
Genes (38): AMD1, CEP57L1, CES4A, CFAP206, CGAS, CLEC20A, CLVS2, CNR1, COL12A1, COQ3, COX7A2, CRYBG1, DCBLD1, DDX43, DNAJC10, DNM1L, DSE, DSTYK, ECHDC1, ECT2L, EEF1A1, ENPP1, ENPP3, EPB41L2, EPHA7, FABP7, FAM162B, FBXL4, FIG4, FOXO3, FRK, FYN, GJA10, GJB7, MSH2, TENT5A, TNIP2, TRAF3IP2

Column: 41598_2024_70235_MOESM1_ESM.pdf-215-GBRR2
Genes (29): AK9, GOPC, GPR6, GPR63, GPRC6A, GRIK2, HACE1, HBS1L, HDAC2, HDDC2, HEBP2, HEY2, HINT3, HMGN3, HS3ST5, HSF2, IBTK, IL20RA, IRAK1BP1, L3MBTL3, LAMA2, LAMA4, LAMP2, LCA5, LYRM2, MAN1A1, MAP3K5, MAP3K7, SYNCRIP

Column: 41598_2024_70235_MOESM1_ESM.pdf-218-ORC3
Genes (32): ARHGAP18, CDC40, DDO, OSTM1, PALM2AKAP2, PDE7B, PERP, PEX7, PHIP, PM20D2, PNISR, PNRC1, PREP, REPS1, REV3L, RPF2, RPL19, RRAGD, RSPH4A, RWDD1, RWDD2A, SAMD3, SEC63, SENP6, SERINC1, SESN1, SGK1, SLC17A5, SLC18B1, SLC35A1, SLC35D3, SLC45A1

Column: 41598_2024_70235_MOESM1_ESM.pdf-219-SIM1
Genes (31): MTCL3, RARS2, SMIM8, SMLR1, SNX14, SNX3, SOBP, SOCS3, SOX9, SPIN1, SRSF12, STX7, SYNCRIP, SYNPO, TANC1, TBPL1, TBX18, TENT5A, TMEM87B, TNFAIP3, TPBG, TPD52L1, TRMT10B, TSPYL1, TSPYL4, TTK, UBE3D, UFL1, USP45, WASF1, ZBTB24

Column: 41598_2024_70235_MOESM1_ESM.pdf-220-ZBTB24
Genes (32): A3GALT2, ACAP3, ACOT11, ACTBL2, ADGRB2, ADPRS, AGO1, AGO3, AGO4, AGRN, AHDC1, AKIRIN1, AKR1A1, AKR7A2, AKR7L, ALDH18A1, ANGPTL7, ANO7, ARHGEF10L, ARHGEF19, ARID1A, ASAP3, AURKAIP1, C1QTNF12, HMCN1, HTR6, PRKAA2, SFN, TSLIG1, ZBTB24, ZNF292, ZUP1

Column: 41598_2024_70235_MOESM1_ESM.pdf-221-ATP13A2
Genes (30): ACOT7, AGBL4, AIRIM, ATAD3A, ATP5IF1, ATPAF1, AUNIP, AZIN2, B3GALT6, BEND5, BEST4, BSND, BTBD19, BTF3L4, C1QA, C1QB, C1QC, CA6, CALML6, CALR, CAP1, CAPZB, CASZ1, CC2D1B, CCDC24, CCDC27, CCDC30, CD164L2, CDCA8, SDF4

Column: 41598_2024_70235_MOESM1_ESM.pdf-222-CCL22
Genes (36): C8A, CAMK2N1, CAMTA1, CCNL2, CDC20, CDK11B, CDKN2C, CELA3B, CELSR1, CENPS, CFAP57, CHCHD4, CHD5, CITED4, CLCN6, CLDN19, CLIC4, CLSPN, CLSTN1, COA7, CORIN, CPLANE2, CPT2, CPTP, CROCC, CRYBG2, CSMD2, CTNNBIP1, CYP4B1, CZIB, DAB1, DCDC2B, DFFA, DFFB, GJA9, GJB3

Column: 41598_2024_70235_MOESM1_ESM.pdf-223-DHCR24
Genes (38): DHRS3, DLGAP3, DMAP1, DMBX1, DMRTA2, DNAH10, DNAJC11, DNAJC16, DNAJC8, DPH2, DVL1, DYNLT4, ECE1, ECHDC2, EDNRB, EEF1A1, EFCAB14, EFHD2, EIF2B3, EIF3I, EIF4G3, ELOA, ELOVL1, EMC1, EMC3, ENO1, EPB41, EPHA2, EPHA8, EPHB2, EPS15, ERRFI1, ESPNL, EVI5, EXO5, EXTL1, GRIK3, MEAF6

Column: 41598_2024_70235_MOESM1_ESM.pdf-224-EYA3
Genes (32): FAAH, FAAP20, FAF1, FAM167B, FBLIM1, FBXO2, FBXO42, FBXO6, FGGY, FHAD1, FOXJ3, FOXO6, FYB2, GALE, GALNT7, GJA9, GMEB1, GNB1, GNL2, GPATCH3, GPBP1L1, GPN2, GPR153, GPX7, HDAC1, HDC, HECTD3, HEMGN, HES4, HEYL, NPR2, ZMPSTE24

Column: 41598_2024_70235_MOESM1_ESM.pdf-225-HMGN2
Genes (29): EIF4G3, HNRNPR, HOOK1, HP1BP3, HPDL, HSPB7, HSPG2, HYI, ICMT, ID3, IFFO2, IFT25, INTS11, IPO13, IQCC, JUN, KAZN, KCNAB2, KCNQ4, KDF1, KDM1A, KDM4A, KIAA2013, KIF17, KIF1B, KIF2C, KLHL27, KPNA6, NHSL3

Column: 41598_2024_70235_MOESM1_ESM.pdf-226-KLHL17
Genes (25): CIMAP2, KTI12, LCK, LRP8, LRRC42, LUZP1, LYPLA2, LZIC, MACF1, MACO1, MAD2L2, MAGOH, MAN1C1, MANEAL, MAP3K6, MASP2, MAST2, MECR, MED18, MED8, MEGF6, MFAP2, MFN2, PRKCZ, SLC66A1

Column: 41598_2024_70235_MOESM1_ESM.pdf-227-MIB2
Genes (32): CD46, GNL2, MARCKSL1, MIB2, MIIP, MKNK1, MMACHC, MMP23B, MOB3C, MORN1, MPL, MRTO4, MTF1, MTFR1L, MTOR, MUC19, MUL1, MUTYH, MXRA8, MYCBP, MYOM3, MYSM1, MZF1, NADK, NASP, NBL1, NCDN, NDC1, NFYC, NKAIN1, NOC2L, TRIT1

Column: 41598_2024_70235_MOESM1_ESM.pdf-229-MSTRG_8178_1_1
Genes (19): DDOST, NIPAL3, NPHP4, NSUN4, NUDC, OBSL1, OMA1, OPRD1, ORC1, OSCP1, OTUD3, P3H1, PABPC4, PADI4, PADI6, PAFAH2, PARK7, PIK3R3, TP73

Column: 41598_2024_70235_MOESM1_ESM.pdf-230-PCDH11X
Genes (30): HSPG2, PDIK1L, PER3, PEX14, PHACTR4, PHF13, PIGV, PIK3CD, PLEKHG5, PLEKHM2, PLEKHN1, PLK3, PLOD1, PLPP3, PNRC2, PODN, POMGNT1, PPIE, PPIH, PPT1, PRAMEF9, PRDM16, PRDM2, PRDX1, PRODH, PTAFR, PTCH2, PTPN11, PTPRF, SLC66A1

Column: 41598_2024_70235_MOESM1_ESM.pdf-231-PUM1
Genes (27): ATRX, DDI2, MRPL20, MRPL37, PUM1, RAP1GAP, RBBP4, RBP7, RCAN3, RCC1, RCC2, RER1, RERE, RHBDL2, RIMKLA, RIMS3, RLF, RNF11, RNF141, RNF220, RNF223, RPA2, RPL11, RPL22, RRAGC, RSRP1, UQCRH

Column: 41598_2024_70235_MOESM1_ESM.pdf-232-RSRP1
Genes (30): MRPS15, RSRP1, RTL4, SAMD11, SCMH1, SCP2, SDC3, SDHB, SELENON, SERINC2, SESN2, SF3A3, SFPQ, SH2D5, SH3BGRL3, SIRT1, SKI, SLC25A33, SLC39A6, SLC45A1, SLC9A1, SMAP2, SMIM1, SMIM12, SNRNP40, SPATA21, SPATA6, SPSB1, SRM, SRRM1

Column: 41598_2024_70235_MOESM1_ESM.pdf-233-SRRM1
Genes (28): GTF2A2, SRRM1, SRSF10, SRSF4, SSBP3, SSTR3, SSU72, ST3GAL3, STIL, STK40, STMN1, STX12, SVBP, SYF2, SYTL1, SZRD1, SZT2, TAF12, TARDBP, TCEA3, TENT5B, THAP3, TINAGL1, TMEM201, TMEM234, TMEM39B, TMEM50A, TRABD2B

Column: 41598_2024_70235_MOESM1_ESM.pdf-234-TMCO2
Genes (26): PTP4A2, TAS1R2, TMCO4, TMEM35B, TMEM51, TMEM59, TMEM61, TNFRSF1B, TNFRSF25, TOE1, TPRG1L, TRIM63, TRIO, TRNAU1AP, TRNP1, TTC13, TTC22, TTC39A, TTC4, TTLL10, TXLNA, TXNDC12, UBE4B, UBIAD1, USP48, ZBTB48

Column: 41598_2024_70235_MOESM1_ESM.pdf-235-UBR4
Genes (33): HIVEP3, TUT4, UBR4, USP24, UTP11, VAMP3, VPS13D, VWA1, WASF2, WDR38, WDTC1, WNT4, WRAP73, YBX1, YRDC, YTHDF2, ZBTB40, ZC3H12A, ZDHHC18, ZFP69, ZFP69B, ZFYVE9, ZMYM1, ZMYM4, ZMYM6, ZMYND12, ZNF260, ZNF362, ZNF593, ZNF684, ZNF691, ZSCAN20, ZYG11B

Column: 41598_2024_70235_MOESM1_ESM.pdf-236-YWHAB
Genes (37): AAR2, ABHD12, ACOT8, ACSS1, ACSS2, ACTL10, ADA, ADAM33, ADNP, ANKEF1, AOC1, APCDD1L, APMAP, ARFGAP1, ARFGEF2, ARFRP1, ASXL1, ATP9A, ATRN, AURKA, B4GALT5, BANF2, BCAS1, BCAS4, BCL2L1, BLCAP, BMP2, BPIFA3, BPIFB6, BTBD3, CABLES2, CASS4, CBFA2T2, CD93, CDH22, CTSZ, PCIF1

Column: 41598_2024_70235_MOESM1_ESM.pdf-237-CBLN4
Genes (36): ADISSP, CD300C, CDK5RAP1, CEBPB, CENPB, CFAP61, CHD6, CHMP4B, COL20A1, COMMD7, COX4I2, CPNE1, CPXM1, CRLS1, CRNKL1, CSNK2A1, CST3, CST6, CST7, CSTF1, CSTL1, CTNNBL1, DBNDD2, DDRGK1, DDX27, DHX35, DHX57, DIDO1, DLGAP4, DNAAF9, DNAJC5, DSTN, DYNLRB1, EBF4, KAT14, SS18L1

Column: 41598_2024_70235_MOESM1_ESM.pdf-238-DNMT3B
Genes (27): DOK5, DPM1, DUSP15, DZANK1, E2F1, EDEM2, ELMO2, ENTPD6, EPB41L1, FAM110A, FAM217B, FASTKD5, FBXL15, FITM2, FLRT3, FOXS1, GALNT7, GCNT7, GGT7, GID8, GMEB2, GPCPD1, GSS, GZF1, SACK1C, SACK1D, SLC2A10

Column: 41598_2024_70235_MOESM1_ESM.pdf-239-HCK
Genes (29): CD2BP2, EIF2S2, HM13, HNF4A, ID1, IDH3B, IFT52, IRF4, ITPA, JAG1, JPH2, KIF16B, KIF3B, L3MBTL1, LAMA5, LAMP5, LIME1, LIMK1, LRPPRC, LRRC75A, LZTS3, MAFB, MANBAL, MATN4, MAVS, MGME1, MKKS, MKRN2, RBCK1

Column: 41598_2024_70235_MOESM1_ESM.pdf-240-MLP3A
Genes (28): CDC25B, MMP20, MMP24, MMP9, MOCS3, MRGBP, MROH8, MTG2, MYBL2, MYH7B, MYL9, MYLK2, NAA20, NANP, NAPB, NCOA3, NCOA5, NDRG3, NDUFAF5, NELFCD, NEU1, NEURL2, NFS1, NKAIN4, NNAT, NOL4L, NOP56, SLC24A3

Column: 41598_2024_70235_MOESM1_ESM.pdf-242-OTOR
Genes (32): GINS1, PANK2, PARD6B, PCED1A, PCK1, PCMTD2, PCNA, PDRG1, PDYN, PET117, PFDN4, PHF20, PIGT, PIGU, PLAGL2, PLCB1, PLCB4, PLCG1, PLTP, PMEPA1, PPDPF, PPP1R16B, PPP1R3D, PPP4R1, PRND, PRNP, PRPF6, PSD, PSMD5, PSMF1, PTGIS, TP53RK

Column: 41598_2024_70235_MOESM1_ESM.pdf-243-PTK6
Genes (30): POLR3F, PTPN1, PTPRA, PYGB, RAB22A, RAB5IF, RAE1, RALGAPA2, RALGAPB, RALY, RASSF2, RBBP9, RBL1, RBM12, RBM38, RBM39, RBPJL, REM1, RGS19, RIN2, RNF114, ROMO1, RPL27, RPL31, RPN2, RPS21, RPS24, RRBP1, RTEL1, RTF2

Column: 41598_2024_70235_MOESM1_ESM.pdf-244-SNRPB2
Genes (31): AHCY, CHGB, MTCL2, NAPB, SAMHD1, SCAND1, SCP2, SCRT2, SDC4, SDCBP2, SHLD1, SIRPA, SLA2, SLC12A5, SLC23A2, SLC2A10, SLC2A4RG, SLC35H1, SLC9A8, SMOX, SNAI1, SNPH, SNRPN, SNTA1, SNX5, SOX12, SPAG4, SPATA2, SPEF1, SPTLC3, SRC

Column: 41598_2024_70235_MOESM1_ESM.pdf-245-SRSF6
Genes (28): CD40, STAU1, STK35, STX16, SULF2, SYCP2, SYS1, TAF4, TASP1, TCEA2, TCFL5, TGIF2, TGM2, TGM6, TM9SF4, TMC2, TMX4, TNNC2, TOMM34, TOX2, TP53TG5, TPD52L2, TPX2, TRIB3, TRIO, TRMT6, TRPC4AP, TTI1

Column: 41598_2024_70235_MOESM1_ESM.pdf-246-TTLL9
Genes (32): ABRA, ADCY3, ADCY8, ADGRB1, AGO2, AHRR, GPT, TTPAL, UBE2C, UBE2V1, UCKL1, UQCC1, VAPB, VPS16, VSX1, WFDC2, WFDC3, XKR7, XRN2, YWHAZ, ZCCHC3, ZFP64, ZGPAT, ZHX3, ZNF334, ZNF335, ZNF341, ZNF343, ZNF512B, ZNFX1, ZSWIM1, ZSWIM3

Column: 41598_2024_70235_MOESM1_ESM.pdf-247-ARC
Genes (37): ARHGAP39, ARSK, AZIN1, BOLA2, BOP1, CCDC166, CCN3, CCNE2, CDH17, CEBPD, CFAP418, CHRAC1, CLXN, COL14A1, COMMD5, CPSF1, CSMD3, CTHRC1, CYC1, CYRIB, DBH, DCAF13, DCSTAMP, DECR1, DENND3, DEPTOR, DERPC, DGAT1, DPY19L4, DSCC1, DTNB, EEF1D, EFR3A, EIF3E, EMC2, ENPP2, ZFTRAF1

Column: 41598_2024_70235_MOESM1_ESM.pdf-248-ENY2
Genes (27): EPPK1, ESRP1, EXOSC4, EXT1, FBXL6, FBXO32, FBXO43, FOXH1, FZD6, GFUS, GLI4, GPAA1, GYPA, HGH1, HSF1, INTS8, JRK, KIFC2, KLF10, KLHL38, LRIG3, LRRC24, LYNX1, PTK2, SLC2A4RG, SQLE, VIRMA

Column: 41598_2024_70235_MOESM1_ESM.pdf-249-MTDH
Genes (21): MACF1, MAF1, MAFA, MAL2, MAPK15, MCM4, MED30, MROH1, MROH5, MROH6, MTBP, MTDH, MTSS1, MYC, NBN, NCALD, NDRG1, RUNX1T1, SLC25A32, SLC33A2, TMEM67

Column: 41598_2024_70235_MOESM1_ESM.pdf-251-PHF20L1
Genes (26): ARHGAP39, PHF20L1, PIP4P2, PKHD1L1, PLCH1, PLEC, PLEKHF2, PNPLA8, POP1, PPP1R16A, PRKDC, PUF60, RAD21, RAD54B, RBM12B, RECQL4, RHPN1, RIDA, RIMS2, RIPK2, RNF139, RNF19A, RPL8, RRM2B, RSPO1, RSPO2

Column: 41598_2024_70235_MOESM1_ESM.pdf-252-SLC39A4
Genes (28): PTP4A3, SCRIB, SCRT1, SDC2, SHARPIN, SLA, SLC45A4, SLC52A2, SNTB1, SNX15, SPAG1, SPIDR, SPRY3, ST3GAL1, SYBU, TAF2, TATDN1, TBC1D31, TES, TIGD5, TMEM64, TMEM65, TMEM74, TONSL, TP53INP1, TRAPPC9, TRIB1, TRPS1

Column: 41598_2024_70235_MOESM1_ESM.pdf-253-TSNARE1
Genes (26): ATP6V0C, PPP2R5C, SERPINA3, TSNARE1, TYW2, UBE2V2, UBR5, UTP23, VPS28, WDR97, YWHAZ, ZC3H3, ZDBF2, ZFAT, ZFP41, ZHX1, ZHX2, ZNF16, ZNF250, ZNF251, ZNF34, ZNF623, ZNF696, ZNF7, ZNF706, ZNF707

Column: 41598_2024_70235_MOESM1_ESM.pdf-254-ABCD4
Genes (34): ABCD4, ACOT1, ACOT2, ACOT4, ACTN1, ACTR10, ACYP1, ADAM20, ADAM21, ADCK1, AHSA1, AKAP5, AKT1, ALKBH1, AMN, ANGEL1, ANKRD45, ANKRD9, AP5M1, AREL1, ARG2, ARMH4, ATG14, ATG2B, ATP5MJ, ATXN3, BAG5, BATF, BBOF1, BTBD6, BTBD7, CEP170B, PPP1R13B, TEDC1

Column: 41598_2024_70235_MOESM1_ESM.pdf-255-CEP170B
Genes (33): CALM1, CCDC175, CCDC85C, CCDC88C, CCNK, CDC50B, CDCA4, CDKN3, CEP128, CGRRF1, CHGA, CHURC1, CINP, CKB, CLBA1, CLMN, CNIH1, COA8, COP1, COQ6, COX16, CPSF2, CRIP1, CRIP2, DAAM1, DACT1, DCAF4, DCAF5, DDHD1, DDX24, DEGS2, DHRS7, TMEM63C

Column: 41598_2024_70235_MOESM1_ESM.pdf-256-DLGAP5
Genes (33): DLST, DNAL1, DPF3, DRC1, DSG1, DYNC1H1, DYNLT1, EFCAB11, EIF5, EML1, EML5, ENTPD5, ERG28, ERH, ERO1A, ESR2, EVL, EXD2, EXO5, FAAP100, FAM161B, FBLN5, FBXL14, FBXO34, FCF1, FERMT2, FLRT1, FLVCR2, FNTB, FOS, FOXN3, GARIN2, MIDEAS

Column: 41598_2024_70235_MOESM1_ESM.pdf-257-FOXN3
Genes (27): AK7, CNTN1, EIF5, FOXN3, FUT8, GALC, GALNT16, GCH1, GLRX5, GMFB, GNPNAT1, GON7, GPHN, GSKIP, HHIPL1, HIF1A, HSPA1A, IFI27L2, IFT43, INF2, IRF2BPL, ISCA2, ITPK1, JAG2, JDP2, JKAMP, KATNAL1

Column: 41598_2024_70235_MOESM1_ESM.pdf-258-KLC1
Genes (24): ALDH6A1, CDC42BPB, FAIM2, GSTZ1, KLC1, KTN1, LGMN, LIN52, LOC124903090, LSM3, LTBP2, MAP3K9, MARK3, MAX, MED6, MFSD1, MLH3, MOAP1, MOK, MTA1, NAA30, NEK9, NGB, RPS6KA5

Column: 41598_2024_70235_MOESM1_ESM.pdf-260-MSTRG_9683_2_1
Genes (25): GPR68, HSPG2, NPC2, NRDE2, NUDT14, NUMB, OTUB2, OTX2, PACS2, PALS1, PAPLN, PARPBP, PCNX1, PCNX4, PELI2, PER2, PGF, PI4KB, PIGH, PLEKHD1, PLEKHG3, POMT2, PPM1A, PPP2R5E, PPP4R4

Column: 41598_2024_70235_MOESM1_ESM.pdf-261-PRC2B
Genes (31): GPR65, PRIMA1, PROX2, PSEN1, PSMC6, PTPN21, RAB15, RAP2C, RBM25, RDH11, RGS6, RIN3, RIOX1, RPS6KL1, RTN1, SAMD15, SAMD4A, SEL1L, SERPINA1, SETD3, SGPP1, SH2D6, SIPA1L1, SIVA1, SIX4, SLC38A6, SLC39A9, SLIRP, SNW1, SOCS3, SPATA7

Column: 41598_2024_70235_MOESM1_ESM.pdf-262-SPATA7
Genes (25): ADAMTS13, GTF2A1, L3HYPDH, SPTLC2, SRSF5, STK16, STON2, STYX, SUSD6, SYNE2, SYNE3, SYNJ2BP, SYT16, TBPL2, TDP1, TECPR2, TMED10, TMEM260, TNFAIP2, TRAF3, TRMT5, TRMT61A, TTC8, TTLL5, VIPAS39

Column: 41598_2024_70235_MOESM1_ESM.pdf-263-YY1
Genes (29): A4GALT, APOBEC3C, ATP6V1D, ATXN7L3B, SERPINA10, SH3BP1, UBR7, UNC79, VASH1, VRK1, VRTN, VTI1B, WDHD1, WDR20, WDR25, WDR89, XRCC3, YLPM1, ZBTB1, ZBTB25, ZBTB42, ZC2HC1C, ZC3H14, ZFYVE1, ZFYVE21, ZNF410, ZNF839, ZSCAN12, ZSWIM4

Column: 41598_2024_70235_MOESM1_ESM.pdf-264-APOBEC3H
Genes (30): ABTB3, ACER2, ACO2, ACSS3, ACTR6, ADAM12, AKR1E2, ALDH1L2, ALG12, ANKAR, ANKRD33, ANKRD54, ANO4, APAF1, ARFGAP3, ARL1, ARSA, ATF4, ATP2B1, BAIAP2L2, BBS10, BIK, BLTP3A, BRD1, BTG1, C1QTNF6, CAPS2, CBX6, CBX7, CDC42EP1

Column: 41598_2024_70235_MOESM1_ESM.pdf-265-CBY1
Genes (27): CCDC134, CCDC38, CCL22, CCNI, CDC73, CDK17, CDPF1, CELSR1, CENPM, CEP83, CERK, CFAP54, CHADL, CHKB, CHPT1, CHST11, CKAP4, CPT1B, CRADD, CRELD2, CRY1, CSGALNACT1, CSRP2, CYP2D6, CYTH4, NCAPH2, RLIG1

Column: 41598_2024_70235_MOESM1_ESM.pdf-266-CYP2D7
Genes (24): APPL2, CYP2D6, CYP2D7, DDX17, DENND6B, DEPDC4, DESI1, DNAJB7, DNAL4, DRAM1, DUSP6, E2F7, EEA1, EFCAB6, EHBP1L1, EIF3L, ELK3, ELP1, EP300, HSP90B1, KDELR3, PHETA2, SMDT1, TRUB2

Column: 41598_2024_70235_MOESM1_ESM.pdf-267-FAM118A
Genes (24): FBLN1, FBXO7, FGD6, GALR3, GAPDH, GCAT, GGA1, GLIPR1, GLT8D2, GRAMD4, GTPBP1, GTSE1, H1-0, HCFC2, HDAC10, HMGXB4, HMOX1, IGF1, IKBIP, IL2RB, INO80C, MAPK8IP2, SIRAL2, TUBGCP6

Column: 41598_2024_70235_MOESM1_ESM.pdf-268-KCD17
Genes (29): KCNC2, KIAA0930, KRR1, L3MBTL2, LARGE1, LIN7A, LMF2, LRRIQ1, LTA4H, MAP2, MAPK11, MCAT, MCHR1, MCM5, MEI1, METAP2, MGAT3, MICALL1, MIEF1, MRTFA, MTERF2, MTIF2, MYBPC1, MYF6, MYH9, PPFIA2, SBF1, TMPO, TRMU

Column: 41598_2024_70235_MOESM1_ESM.pdf-272-PIM3
Genes (23): ARHGAP8, PIM3, PKDREJ, PLA2G6, PLEKHG7, PLXNB2, PLXNC1, PMM1, PNPLA3, POC1B, POLDIP3, POLR3H, PPARA, PPP6R2, PRDM4, PRR5, PTPRQ, PWP1, RAB21, RANGAP1, RBFOX2, RBX1, RFX4
